Gene lists read by software from the paper's tables and supplementary files (Rummagene). Names were converted to human gene symbols, whatever the organism studied; row order is not kept.

Genes (372): PSMD12 NR1D1 SOCS3 CAPZA2 IVL BTC NCOA2 PAK1 NCK2 CABLES1 ARRB1 PSMD4 ARHGEF2 CCL16 MAPKAPK3 IFNA6 MT-ND6 PSMB7 PSMA8 MMACHC PTPN11 A1BG MLNR CEP41 TFDP2 PCYT1B DAAM1 GATAD2A ACTR1A MRPS28 H2AX KLB DHX36 JAK1 COPS7B CCNA2 WEE1 APP RIC1 HRAS GRIA4 RPL3 COPS4 SUMF1 TPR KMT2C PPP2CA F13A1 PSMD1 CEP152 B9D2 SRSF2 CDC34 ITGB1 DEFB4A GPIHBP1 CNOT7 CDKN2A ACOX1 MSH2 BIRC2 NUP214 PSMA7 REEP4 POLR2H EIF4G1 MYC PSMC3IP CENPH CNGA2 UBA52 TUBGCP4 VDR SP100 FLNC UBC CYP7B1 TAF1 PSMF1 NUP133 CCT7 CAPZA1 OPTN PRKACB DIABLO TRPC5 BCO1 TUBB8 PIAS4 CHEK2 KRR1 PPARA CBX4 PIK3R1 POP7 GAB2 MAPRE1 LARGE1 IFT57 PSMA1 ODF2 TOR1A SGIP1 POMC PSMD11 KCNN2 CFL1 H2BC15 CLASP1 CYP2C9 PAPSS1 MED29 ARHGAP35 GNB4 RPS3A IL5RA GUK1 PPP4R2 SOCS1 TICAM1 H1-2 RIT1 TUBB3 H2AZ2 RPS2 MAN1A1 AQP12A PSMD3 AREG NFKBIE ARHGEF4 ST3GAL2 IRAK2 CLDN20 H2BC21 MS4A2 GP1BA MED22 DYNC1LI2 CXCL6 RPS15A LYN EPS15 POLR2L LPIN1 TIAM2 C5AR1 RAD9A GPR83 PITRM1 RAE1 TSG101 NUDT3 HMGN1 MYBBP1A SMN1 NRAS NCOR1 NUP58 DCTN1 MAML2 CDH1 PSMB9 LRPPRC SHARPIN VPS37B NCBP1 CEP76 WNT10A SKP1 CEBPB MAGOHB SUZ12 MADD NOTCH1 ATR H2BC17 H2AC7 TALDO1 ADAM10 ULBP3 TUBA3D COL22A1 AGO1 NEURL1B KLHL42 TRIM63 MUC4 H2AC19 LAMA5 PSMD6 RPS27A CHSY3 ALOXE3 PLBD1 PDPK1 AKAP13 SLC25A6 AXIN2 RHEB KPNA2 KRAS PSME2 CDC6 DEFB130A RPS7 RBPJ CEP78 TIMP3 S100B FRS2 SP1 ITPR2 TLN1 NRG1 COL6A2 RPL24 H4C11 EXT1 PHYKPL COG8 COL17A1 IDH2 UHMK1 PSMC6 LYPD5 SAP30 CDC42 POLE4 TNRC6A H2BC3 TEX12 KIF18A PSMC3 PSMA2 PSMB8 RNF185 FGA KIDINS220 PEBP1 RPL18A TNKS2 CDH8 MUCL1 H3C6 PEX2 GTF2H3 LIN7A LMNA PIWIL4 INO80 SLC19A2 YIPF6 CHRM3 IRS2 PRKG2 ROCK1 CACNA1D VCP PPP2CB H2BC14 MMAB H3-4 SEM1 CGN RNPC3 TRAPPC8 NEDD8 NCALD ACOT13 NDUFB9 EPHB2 ADRA2B ATP11B SLC12A5 LAMB1 BCL10 CSNK2A1 HBEGF PLCG1 SUCLG2 AVPR2 SLC7A5 FOSB PRKACA PRMT6 PAK2 H4C16 COL2A1 RPL3L DMPK KCNMA1 DLST RPS27 KIF2A ABHD10 BIRC5 NLRC4 ATP6V0D1 RAB3B RAC2 TAB3 TRPM1 MAPK12 DOLPP1 GALNT11 COL6A5 SLC30A5 COL4A5 NUP85 ATP4B FOXG1 GSTP1 STX5 PCNA ATP1A3 H3C12 MCM3 KLC1 THOC5 SPP1 PPP3CB RAB5A CD48 SRC H2BC12 EIF4A3 DNAJB1 CLTC PPP2R1B AP2M1 PLN KIF12 PSMB4 PSEN1 INTS4 GABRG3 PRKCQ PTEN PSME1 PLK4 CAMK2D PSMD13 H2BC9 DCTN3 SRRM1 NCAN RENBP SLC18A3 BANF1 SPRED2 TUBB6 TP53 TRADD SUV39H1 EXOSC4 H3C4 PRNP UGT2B10 TUBA1C CD36 PSMB6 TLR9 CENPF H3C10 LIG1 SF3A2 PSMD7 PSMD14 SHH UVSSA HLA-A
Column: medi-104-e44002-s001.xlsx-Supplementary_table_6-Gene_48

Genes (372): SUMO1 TNFRSF21 BRAP PRPS2 SLC6A2 H4C12 GNA12 CYS1 MAN2A1 MCM8 ADAMTS20 PSMB2 SATB1 CP GTF2E1 TUBA4A SLC2A8 MUS81 PLG PSMD13 PSMA3 FCSK STAT1 H4C16 H3C6 H3C1 GDPD3 RAB4A ALOX12B PRL CEP192 NDUFAF4 UBE2D1 RPS2 OPRL1 ATG10 IRS2 CHD3 SPRR3 SLC17A1 MAPKAPK2 ATP13A5 SIRT3 RASA1 H4C13 PSMA5 RPS15 APH1B TNNT1 MAPKAPK3 VAMP8 RASGRP2 ANO3 IRF7 RPS6KA2 H2BC5 GTF2F2 GNB3 ABL1 CPAP GABRR3 PSENEN PDGFB TFDP1 PSMA4 PLCB1 PSMD4 BCL2L11 PEX12 PSMD12 PHC3 APOA1 H1-0 SLCO1B3 ZDHHC7 PSMA1 FEN1 RGP1 KIT VCP H2BC13 H3C8 COL6A5 MC3R PREB OR13J1 FGF23 COL6A1 EIF2S2 ATF2 RPA1 GNG2 MVD CBLIF CDC23 CTNNA2 AP1S2 ATP6V1B2 KNG1 FGF3 FCGR1A NRG3 KLHL22 PTPN18 UBB PSMC2 PARP2 NUP43 JUP YWHAB H2AC6 GPC2 DLGAP4 PSMB8 RYR2 HNRNPD H4C11 CTDNEP1 RABGEF1 CITED1 GTF2H2 MAP3K7 GNB2 NOTCH2 NOX3 RAB24 TACR1 CRMP1 ATP6V0A1 LILRB2 PSME1 CHMP5 ATP4A LCK PKLR PSMA8 H2AX ARRB2 JUN NUP107 MDM2 RPL35 CCND1 PSMD3 SAP30L PINK1 SEH1L CRTAP PLA2G7 PSMB6 GTF2A1 ARHGEF6 NRAS CD36 SURF1 E2F4 NUMB KCNS2 SULT1E1 H2AC7 CASP4 RUFY1 NEDD1 ZMAT5 H2BC12 MAPK14 CDK5RAP2 RELA CD151 NUP85 PSMB4 PPP2CB RPL3L CAMK2B DEFB130B CAPN7 JAG2 POLR2G H4C6 ACTR1A UBA52 RRP9 DPYS H2BC12L AGGF1 CAV2 CTSV PLCB2 PSMC3 PAK2 VAV3 RALB HAUS4 MAOA PARP1 RBL2 POLR2K BAIAP2 CYP2C8 PSMD11 ESRRG HSPA2 GZMM H3-3B TAF1 PRDM1 PRKAG3 PEX13 MAGOH CLP1 BGN SLC26A1 ACTR5 NME7 PSMC1 RPS11 TUBB2A PLXNB1 DST GTPBP3 CUL4A GBF1 PSMB10 TUBA4B FLVCR1 EIF3K FRS3 H4C5 NUP214 MT-ND2 ADIRF TUBB1 CDK4 CYP11B2 NUDC CAV1 MAGT1 H2BC1 SMG6 COL18A1 SLC34A1 ANAPC5 PDE5A B3GNT3 NFATC1 NLRX1 GRM1 SIN3B APP EPCAM TNKS2 PSMD1 DCAF7 NMT1 NDUFA9 VPS52 RPA3 LY6K POLR2I MAP1LC3B PRKACB TUBB4A PLEKHG5 SLC35D2 SLC22A3 BUB1B MYL9 HOXA2 EHHADH RPS12 FBXW4 MRRF MCM6 POFUT1 CHCHD7 CDKN1A H2AZ1 NUP42 TRMT112 DHH HSPA1B NELFA GTF2H4 AHRR GEMIN4 POLR2L NFKB1 SEC61A2 HSPG2 PSME3 DDB1 VASP H2BC26 AGRN NUP50 PPP2R1B TOPBP1 KCNB1 RFNG ESR1 CCNA2 RPS27A E2F1 KLC4 CYP11A1 FZD3 TUBB8 ADAMTS16 UBC MRC1 PLA2G4B PSMA7 EIF3B UBE2M PDP2 ACTR2 NUP98 UGCG CCNA1 SNAPIN RAB9B ITGA6 GLUD2 PDS5A TUBAL3 IFT70A PSMD14 SUPT16H RNF8 ATP11A NOP2 AGO4 BTRC MAPK3 H2BC15 CCNB2 H3C14 PIK3R1 RIPK3 RPTOR GRB2 TXN2 PSMD2 REG3A NSMCE4A NRXN1 HSP90AA1 SMARCA5 KCNJ2 RBBP7 HDAC9 PPP6C GBP2 BDNF TGFA ALB RXRA TNFRSF1A SIAH1 KL PRDM4 RAC1 RPL37 EDC3 IFNA8 PPP2R1A SCARF1 H3C4 LPGAT1 ACTG1 RHOQ IL1A
Column: medi-104-e44002-s001.xlsx-Supplementary_table_6-Gene_49

Genes (372): RAB6B SF3B3 LEO1 PSMB4 CAV1 SPRR2D PSMC3 PDCL PSMD2 IL17RE CSNK1D TCEA1 CAMK2B IMP3 NCOR2 RPS2 GNB4 ARNT CEP76 LHB ALG8 HIKESHI OR2B6 PSMB2 PRKCQ CCND1 GNG12 ABCA1 SHC1 NET1 HNRNPUL1 SULT1A3 HEXA PSMC1 PSMD3 RFC4 H4C3 PLA2G12A SRC ELANE PSMA2 DDX41 SLC39A14 BRCC3 ARAP1 H2BC5 COL24A1 PHF5A UBA52 H3C4 KCNJ12 SMC2 IL1B GBF1 AGRP PSMD10 SMURF1 BEGAIN SUMO3 HSPG2 OBSCN SNRPE RNASE8 CLPS USP28 CALM1 TUBB4A PSMD9 RAB33B TNFAIP8 ARF1 CAMK2D KMT2D H2BC12 PSMD4 PSMD11 PSMA7 COL6A2 H2BC17 DEFA3 RPL24 RASGRP3 SUMO1 TOMM70 RPL13A DCTN3 SAA1 TMPRSS6 CDK8 ALDOA PPP1R12B CLASP1 AK5 PSMD7 AP2S1 ERBB4 SEC31A B9D1 ATP6V0D2 RXRA CETN2 FBXL15 SFTPD HS3ST4 FGFBP1 PCCB STAT3 INPP5J ATP2A2 TRPC3 UBE2M H3C11 PTPN11 HMGB1 PSME3 POM121 ADCY3 PSMD1 RFC3 ADCYAP1 SKP2 TBL1XR1 ACBD3 VTI1B ASPSCR1 RPA2 ITGA10 ALOX15B BCAN ATP1A3 RPS12 COPB1 NANP MCM4 KISS1R MBD2 RASA3 GSK3B UHRF1 GRB2 ROCK2 CDH12 S100A12 GBP4 UBC ATP2A1 VAC14 PSMD13 CHD1L PABPC1 PSMC2 H2AB1 PLEC TRAF3 KAT5 MT-ND5 GJA5 SRSF1 CERS3 TAF3 UBE2C KCNK15 H3C14 SMURF2 PIK3R1 SEC16B MYL6 CDH15 HDAC1 RPL22 ZWINT AKT3 OGT SMC3 RPS6KA1 RPS17 NGEF TUBB3 FRS3 TLR2 H4C16 MTMR1 ULK3 IL1A PSMB7 OR10G3 RAD1 MUC16 PSMD14 DAG1 TUBB2B HDAC6 DOCK1 GALNS APH1B COPS3 CHUK AIMP2 ADAMTS19 TBL1X CENPL CMA1 PPP3R1 TUBA3C CDC16 H2BC15 TAF1D EFNA4 NPBWR2 TUBA8 GNA13 GNG3 SPTBN2 RPL10 FBP2 USP14 ADAMTS8 H2BC26 MED21 ETFA PPP2R5D H2BC12L RPS27A PSMB3 POLR2K H3-3B TLR4 RPS6 AGO3 H3C8 NCOA2 CARM1 AKAP1 RAC1 SLC7A10 H3-4 CNTN6 KCNAB2 UGGT2 NRG2 NEDD1 TUBB2A H2BC14 H2AC18 PSMA8 NOCT ANXA2 CHSY1 EPB41L3 H2AJ STXBP1 CDK5 PSMC5 IFIT1 UBE2D3 INSIG1 TTYH3 EIF4A3 PSMB5 PSMF1 SGO1 PEX2 PSMB8 FGF3 H4C8 CNOT10 LEF1 H4C13 MAP2K3 PRLH RPTOR AVP ATP2B4 PRKAR1B PTPRD NOTCH4 POLR1C TCN1 PSMD6 ARHGEF10L ANP32A SPRED1 FLT3LG ARHGEF39 ATP5F1E JADE3 PSMD12 PSMC6 SMC1A LAMA2 HAUS1 PTGES3 COPS5 UBB PSMB6 NUCLEOLIN TTR POLD4 FTH1 NDUFC2 NUP42 PSME1 RNGTT TNIK SLC27A1 TAF5 KIAA0319 FBXO7 WDR5 THOC7 HMGCS1 BTLA AKT1 RRM2B YWHAB NUP50 BBIP1 GOLGA2 TEK PIK3R4 PDGFRA PSMD5 ATP13A1 AGO1 SRGN HSPA1A PRKX NUP214 PPP2R5B WDR35 POLR2L FAHD1 PSMA5 CLTRN PRKAB1 UNC13B TSLIG1 CYP8B1 LY6E FBXW11 ATP6AP1 PGK1 LOC102723407 MRPL49 ADAM17 PLG UGDH CKS1B CLTA TRAF2 LMAN1 POLR2G CAMK2G NUP210 H2AC8 SLC39A4 COQ2 SEC24A RASGRF2 UGT3A1 RAB9A CBX2 SSU72 KCNJ6 ATG16L1 CADM2 POLR2E FGFR3 IRAK2 LIN7B BTRC JAG1
Column: medi-104-e44002-s001.xlsx-Supplementary_table_6-Gene_50

Genes (373): CCNA2 PSMB6 AMELX PSMA3 MT-ND3 COL18A1 ABCG8 MRPL39 AK9 BOLA2 PSMD11 NUP107 IFT54 RAB6A LMNA PTGS2 UBE2V2 ABCD4 TRIM62 D2HGDH NECTIN2 HECTD1 RAN PRKAR1A H2BC12 PHKB AIP YWHAG LY86 RAB40A BLOC1S4 H4C13 ARRB1 RAD50 ADAMTS12 ERCC6 NUBPL EIF4E MAPRE1 TRAPPC4 PLPPR2 CYP8B1 GLUD1 G6PC1 H2AC18 RAB27A RPP25 MTA1 GLB1 THSD1 PSMD9 TLR2 LYN MDM4 GNE CHD8 CTSA INPP5E POLR2G FGFBP2 SYCP1 ACTB PRKACA SLC2A3 JAK2 PIAS3 CSNK1D SLC17A7 ABL1 COL4A2 H4C16 TERF2 RPRD2 CYP2R1 PIK3R1 PSME3 PSMD1 TRAPPC2L RAC1 RPL11 PTGER2 CHL1 RPLP1 TLR1 EIF3C SUPT20H MYC LRRK2 RNF168 USP4 F13A1 RPL31 KCNJ15 POLR2L ERCC8 HRAS CDC16 MAP3K7 MUC13 PRMT1 SNW1 GABRA5 CITED2 EXO1 APH1B GLO1 KRAS IFI35 POLD2 GRIA1 CDKN2A HELZ2 TAB3 SPRED3 CDK19 CLEC4A CNEP1R1 SSRP1 PRKDC CLDN17 TLE3 ACOX2 ITPR1 TRPC7 GSTO1 PSMB7 ADCY7 GOSR2 H4C11 ITGA9 TNFRSF10B DYNLL2 CUL2 H2AB1 HAUS2 KIF18A CAVIN1 NUP54 SLC2A2 ANAPC2 CACNG7 AKT3 H4C15 MBOAT7 PRKAR1B NFKB1 PTH2 PLN HSPB1 RPS27A PPP3CA H4C8 RFK H4C9 GABRR2 NTRK2 SSTR3 GNG5 OR6F1 NUMA1 SMAD7 HAUS6 SATB2 H2BC9 PCNT MAML1 CASK LIF NCBP2 POLE3 SKIC3 PPP2R1A IFITM1 KIF18B SLC22A8 RAB39B SURF1 RFC2 VCL DNAJA1 MTX1 NPPA TIAM1 PSMB10 RPS15 CDC23 FZD4 DDX42 SEC22A RRAGA KLRD1 PSMD12 TIAL1 G6PC3 SPTBN5 PSMB5 HUS1 DYNC1I2 IL17RC WDR45B ACTG1 RP2 E2F1 SLBP COL7A1 CAPN3 KCNK17 VAMP2 ITGAV AGO1 SIN3A KAT14 SLC34A1 POLK FGF5 RORB CFD SLC38A9 RDH11 POLE RELA KLC4 DNAJB1 CDC7 GTF2F2 CLVS2 H4C3 CLTC SERPINA4 OPRD1 RHOC PRR5 ARAP3 PSMA5 UQCRC2 GPC6 SAMD8 PSMB2 KIF13A KCNMB1 RIPK1 LHX2 SEMA3E SERPINH1 CDKN2B PSMA8 RPS25 HSPA1L POLR2A TLE4 UBC UBB H2AX RPS6KA1 ITPR2 FGF16 THBS2 HDAC2 H3C12 C3 PRPF31 POLR2F NFATC1 PIK3R4 PRKCB STAT5B PLA2G15 GPR119 PSMC5 TUBB2B HMMR KLB RPS11 COG4 ATP6V1H UBE2D2 TNRC6A TJP1 GATA1 TAF10 KIF1C UBA52 MRPL32 H2AC7 ANAPC10 PSMC2 CCNE1 RFFL CEP131 NUP88 E2F5 IL1R2 ATP6V0A4 ASB1 MAGED1 BYSL FGF17 GALNT9 OAZ2 PFKM PARP1 POM121 COL8A2 WDR33 AURKB FADD KAT2A DRC4 PSMB8 C5 MYO7A GRIN2A MAP2K1 GABRG3 NTN4 CREB1 PARN SPI1 H2BC1 SLCO1B1 CDK7 NOP10 RAB38 GCG KLK5 PSMB11 RBX1 CENPK ZNF385A H4C4 DLG3 TBK1 CEP192 HMGCR BCAN H3C15 SPTAN1 CDKN1B CLDN22 ASXL2 RYR3 COL4A1 PSMD6 PPARA DEFA1B SEM1 NUP37 CYP11A1 H3C11 COL8A1 AQP1 PRKACG TUBB8 PPP2R1B GNG3 MOV10 ALPL YWHAE PIP5K1C GRPEL1 PSMD10 ITGA2 CNKSR2 SUMO2 VCAM1 RPL7 RNF181 ACADL OCRL CRTC2 ATP6V1G3 TBP PSMB4
Column: medi-104-e44002-s001.xlsx-Supplementary_table_6-Gene_51

Genes (351): HOXD4 COPS4 KANK1 IL5RA PSMB10 UTP11 RPS8 COL6A5 PLK4 KDM4B ADAMTS1 MTF1 NRAS PDE3B KLRC1 LBP SCN1B COPA PRSS2 ST6GALNAC3 MAPK1 SLC2A13 ADAMTS7 RPA1 SKP2 ABI1 SNAP23 FBXW11 ARSL MSH2 TRIM17 AKAP9 CEP78 PSMD6 MED18 ADAMTS6 CLTA DYNLT2B PSMD10 IDH2 TACR1 TRPC6 ECE1 NLGN3 COQ6 ATRIP TFDP1 PSMB8 PECR LSM2 BCL2L11 GFUS ZWINT H4C15 TIMP2 MEF2A OGT PLCB2 RPL7A PPP2R5A JUN CDIPT UBC POLR2L CYP1A1 ABR GTF2E1 FXYD7 IL1RN SEC24A P4HB NELFB CR1 MT-ND4 MBTPS1 STRA6 RAB7A MEN1 AAAS ADK SRSF5 NCSTN NDUFA1 H2BC12 IFNA10 NRG3 NOX4 RPA2 ATP6V0E2 POLR2B ABCD1 COL14A1 PSMA6 KCNB1 SOX2 BMP4 MAPK10 LYVE1 DEFB104A SLC6A6 LIPC AKT2 SERPINH1 ABHD12 LAMC1 CCNA1 POM121 PTGES3 AP1S3 TRIM9 SLC1A6 FZD4 MBIP DUSP7 SKP1 GOSR1 WNT9A LIMD1 POLR2H NCBP1 ATP1B3 FCER1G RND1 CDKN1B TRAPPC10 RPS24 FKBP1A MTMR12 MTO1 RANBP2 KCNK2 POLR2G BMF PPRC1 GNB3 RB1 BLOC1S3 NTNG1 PIK3R6 SEM1 ARRB2 UBB RAB1A PSMD7 NF2 TFG H3C13 PSMA1 B4GAT1 NUP210 NECTIN3 H2AC18 NF1 AOPEP NUP58 COL4A1 LRFN2 H4C11 GMPPB UBA52 MED7 GNAL NEO1 H3C12 ATR ITPR1 ATM GSTZ1 CLDN8 TUBB2A WNT2 RALGAPB FGF16 ADAMTS8 SHC3 FGFR4 PPP2R1B HRAS AKT1 H3C8 CEP57 PSMD9 GRPR MAML3 OXA1L SESN3 CLIP1 RPL24 IFT20 PSMD8 H2BC26 TOMM20 PTPN18 BUD23 TMEM129 FAR2 FGF2 UBN1 CTDP1 H2BC14 MAP3K7 DUSP4 YWHAG GRB2 POLD3 RPS27L PSMD3 GLYAT BRIP1 SLU7 PSMA8 AFDN GPCPD1 PSMD14 GNG10 GBP3 CAMK2G CXCL12 LAMB3 FGF4 RAB43 GNG2 H4C16 RASGRF2 EPHA2 FGD4 YWHAZ RPL13A POLD4 AGO2 PSMB9 WNK1 AVPR2 COL8A1 S100B COL9A3 MVB12A NUP43 TIAM1 CNOT7 PIP5K1B KSR2 ACTR1A H2BC5 DUSP6 TGFA SYCE2 PERM1 POLR1C KCNQ2 PTTG1 TSEN54 RAC1 NUP42 PSMD5 ECT2 CDK2 IL1R1 FGF18 NUP93 GGA3 NDUFAF6 CDC26 LHX3 TEX15 SETD6 PSMD1 ASCC2 HAPLN1 CEP131 UBE2V1 ABCC4 DYNLL2 H2AC6 NKIRAS2 MIB1 MSX2 TRAPPC9 POLM PSMB6 TUBA1B DEPDC7 EHMT2 NDUFB10 PTPN1 NUP155 ELMO1 H2AJ PDCD1 OCLN TUBB4B H3C15 MYC COL1A2 H3C1 H4C14 NT5E PSMA5 IFT38 H2BC9 IRAK2 NUP62 PSMC3 ACTB PARD3 KIF1A MAP2K5 CALM1 MDM2 CEP41 PSMC2 MIS18A RXRB STING1 ASIC2 FGF5 HDAC5 SMURF2 APOBEC3G WDR75 EIF4G1 ISY1 ST6GALNAC6 DAO H2AC14 RPS27A CYP4F2 PIK3CA OR5AU1 PSMD2 NQO1 KLF15 H4C6 KLK13 EIF4H PSME3 CCNH MTERF3 STK10 FBXL20 RPLP0 ARID1B PRKACA PSMD4 XRCC4 DDX5 HS6ST3 ARHGEF37 SMN2 DCTN1 PRKACG
Column: medi-104-e44002-s001.xlsx-Supplementary_table_6-Gene_52

Genes (354): TUBB2B TXNIP NEDD4L RBX1 MAT1A HDAC7 ACHE C3 NEDD1 PSMD10 SLC38A2 SRC PSMD3 DOLK TADA1 BRAF HDGF PARD6G PPP2CA RNF2 RPL3L HAS3 SCARB2 MAPK4 RBBP4 CDC23 H2AC20 LIN7C TWIST1 SCAP CREB3L3 PSMD2 MAP3K7 STAG2 CCNE2 WNT1 GATA3 PSMD7 CLCN3 CACNB1 H3C14 GTF2H5 LAMTOR1 TNFRSF10A PPARGC1A TPR H2AC19 COL4A5 TARBP2 SUZ12 COPS7B PSMB4 SCP2 SYCE3 ACTN4 WRN H3-3A COL18A1 MUC6 IRF7 GABBR1 DMAC2L CHEK1 SLC19A3 WIPI2 DCK H4C6 RAB37 PRKACB H2AC4 DVL1 MYL10 ELOC EGF CCNK TGFB2 H2AC6 CYP1A2 PSMB10 LTBP1 SLC37A2 OR7A10 PDE8A H4C16 AGA GLI1 AKT1 SEC61B RPL11 UBE2M ATP6V1C1 NOS3 PDGFA NR1H2 MSH5 B9D2 MMUT RIT2 FGF19 LAMTOR3 CCNT1 ISG15 SMC3 PSMB3 AMDHD2 KLRG1 PSMA5 USP11 GRIN2A GRIN2D NELFA ADAMTS5 MAPK1 BAG3 GNG3 CDK1 PSMD9 CDCA8 H4C15 FGF4 H3C1 FST H4C9 PELI2 PIP4K2B CEP164 CATSPERB HDAC2 TUBA1B ERCC4 ORC2 RPL21 PANK3 RANBP2 PSME1 CENPM TUBA3D TBP BRPF3 SLC3A1 KAT8 TLR9 NRAS LAMA5 CYTH1 NUP62 IL25 KIF19 CPSF1 OCRL POM121C TIMP1 PSMC5 PPIA ESYT3 EIF2S3 GUCY1A2 OR4K14 DCTN6 ABCA12 DENND2D ME1 P4HA3 UBB RBP4 RPS27A SOS1 SKIC2 VAMP7 TOMM5 YWHAB ACTR1A BUD31 KRT80 ITGB1 GBP1 CXCL12 PPP2R5C TCF7L2 PSMB11 PABPN1 NCK1 SFN CCR7 SRP9 FGF2 CTSL PSEN2 SAP130 MT-ND1 VIPR2 CDC25A H2BC12 H2BC17 AGXT MYO5A ATP10A BIRC2 TTC21B NR2E3 RPS6KA3 PCF11 ATP1B2 NFE2 OTUD3 RASAL2 PSMD4 ARHGEF12 PSMB9 PSMD11 PLK4 CUL4B PSMC3 ARHGEF26 HRAS CD244 CACNB4 KIF3A MUC20 DUSP6 DEFB103A ARF6 PEBP1 COL14A1 POLR2L ARHGAP15 SDHC MTMR9 RAB1A H2AB1 LMAN2 TBL3 XPOT H3C4 FXYD1 AP1M1 GNAT3 HDAC3 ORC3 EPB41 PSMC1 KPNA1 NCOA6 GABRG2 TGOLN2 UBA52 NFIL3 PRKCG KIF26A FBXO5 PPP3CB H4C3 CACNB2 MALT1 FCGR3B CYP4F8 CENPK CYP27B1 SEMA3A CDK2 CPAP UBC MIB2 NUP155 RPS23 HDAC11 ATP5F1A CLCA2 PSMD14 ANAPC10 HLA-DRB3 CFL1 RPS3 SLC30A6 PSMD13 ABI2 UBE2D2 SIPA1L1 PLPPR5 PSMD6 SLC35A2 MDC1 PSMB6 DPM2 ADCY3 PSMB7 TSLIG2 H4C8 MED19 FZR1 STK11 PSMD5 PTH2R SLC1A5 RXRA WWOX RPGRIP1L GNB5 GORASP1 RAC1 RRP9 FZD8 GNG7 EFNA3 PSME3 TRIM46 POLD4 KALRN UQCRB PIP4K2A RASA2 IP6K2 TUBB3 AGRN PCNA GNS TUBA4B NCAM1 NDE1 ITPR3 ARHGDIA RPA1 SUPT5H FTMT BLK PSMC6 MRPL17 ABR NUP54 FGG H2BC3 PLAAT1 ICE1 AMN PSME2 IGF2R ATP5F1B NUP205 PNO1 CLDN12 CYP4F12 H4C14 H4C11 IL33 IL36R AXIN1 PSMA8 SFTPA1 UBE2V2 PSMA1 MAPKAPK2 TBC1D20 PLK1 CFI
Column: medi-104-e44002-s001.xlsx-Supplementary_table_6-Gene_53

Genes (346): SKP1 COL4A6 NDUFS3 CYP4F3 TIMM22 NUCLEOLIN DYNC1LI2 KIFAP3 LMAN2L LIG1 MCM3 FGF13 H2AC14 MYC POLR2A H2BC15 H2AC6 H3C12 FZD2 H4C9 UBB FGF18 PLD3 KIF11 RAD51D TJP1 FGF21 RHOA NUP188 PSMD8 SDC4 RFC4 WASF2 NCBP2 FXYD7 SREBF2 PDGFB ALDH1L2 NUP42 TUBA3D H4C11 ATP2C2 RANBP2 IL33R S100A12 NUP85 ABCB7 KIFC3 TRAPPC1 AKT2 JAM2 TUBB3 MYL7 HSD17B10 POLR2E AMHR2 NEU3 GUCA1C SMAD3 TUBB6 PSME4 GNAT3 ARHGAP9 CYP4B1 CALM1 ZFYVE9 H4C16 PELI2 UBC RPS15 KTN1 CXCL12 TGFA ACOT4 DHRS9 VAV1 RAB3A FGA TUBA1A INS EP300 PSMD4 CAMK4 CETN2 IFNA2 MECR SRC UCN2 SLC30A6 ORC5 FAU TNKS2 EIF4EBP1 MAP3K7 ELOC TCIRG1 TANK PSMA7 RMI2 CRB3 ALPG MAD2L1 PSEN2 POMC PSMD11 DOT1L SCUBE2 MON1A NDUFS6 PSMC3 NUP98 PSMC2 GRIN2C KISS1R VAV2 H3C6 H3-4 RPS27A MCM5 PSME1 H4C3 SYNGAP1 HK1 POM121 CYP17A1 KIF2A EXOC2 H2AZ1 GRB2 ORC4 HEYL DLGAP2 PRKCD H4C5 RPL5 IL13RA1 KRT1 NAPB ATF1 SLC16A1 CDH4 BRAP TLL2 FGF17 CHST5 TUBA4A RAE1 POM121C MZT2B RARG IQGAP1 OR4K15 THBS1 EPB41L1 PSMD5 LSM5 MTHFD1L MCM2 GTF2H2 H4C12 PSMA5 CPSF2 SLC26A2 MED8 PRKCA RPL22 IFNB1 ADAM20 SRF ALDH2 MAPKAPK3 POLR3C AGO1 MYH9 CREB3L4 MUC5B PSMA3 GDPD1 MYO1C ATP6V0A2 NOC4L ANAPC1 PCSK6 USO1 CSNK1D CCP110 ESR2 SLC40A1 PINK1 KIF13B SNX2 P4HB CDC42 XDH PSMD9 EIF3A RGS9 UBA52 RAB3IP PSMB7 PLA2G5 PSME3 CAPN9 RCN1 COL25A1 CSTF1 DYNLL2 C6 PLPPR4 GALNT17 NFYC JUN MAEL WWP1 ERCC3 GPC2 PIANP KAT6B EDA2R PSMB9 LSM2 ORAI1 CDKN2C FOXP3 H2BC21 INTS1 ITGAV BTRC PSMD12 MAGED2 INO80C ADAMTSL1 CRHR2 CP OR7C2 ANAPC16 PLD1 SGK1 IRF6 NUP54 RTN4 EGF KPNA1 ITGB1 H2BC5 CDK5R1 TAF7 ADAMTS3 RFC3 TUSC3 BRAF COX6B1 PSMA8 PSMD13 H2BC17 ANGPTL4 TRPC3 KCNC2 FOXA1 NME7 IER3 H2BC11 HES5 PRKAR2A PSMF1 RAB1B IRAK1 PCM1 CTR9 MRPL10 ST8SIA3 ANAPC15 RPA1 NDUFS2 RXRA PEX7 F11R H4C14 RPS8 TBL1X XPC EMD ERLIN2 DLG2 RHNO1 MT3 ARHGEF15 APP MOV10 H2AC20 DNA2 UBE2L6 CNTN2 ACTR10 PSMD2 HLA-DRB1 ATG3 SCN2A H2BC12 FGF7 SPINT1 PPP2R5E MAF1 MARK3 ACTB IL27 NUP58 CAMK2D MAPK13 SLC9A5 PPARG MMP3 SIAH2 PACSIN1 PSMD7 KCNJ9 POLE TLR9 XYLT1 ZNF112 PSMB3 DEFB104B PSMB6 YWHAE COPZ1 TUBA1B KALRN PSMB4 H2AC18 IKBKG UBE2E3 SDHD ITK POLR1E PPP3CB PSMB5 AP1G1 COL4A5 AVPR2 RPS2 GNGT2 HSPA12B RBBP4 NUP93 RELA H3C4
Column: medi-104-e44002-s001.xlsx-Supplementary_table_6-Gene_54

Genes (342): SKP1 CAMK2G IFIT3 RAB11A TRAP1 ARHGEF1 HEY1 PSMB4 PSMD14 CLTA CLDN14 MED27 POLE BARD1 KCNH4 SEC13 PLPP3 H4C16 SOS1 TNNI3 RRAGA CDK2 ARNT PLD2 POLG2 RAB7A STON2 PSMA8 NCF4 ARF1 DEFB103B UBE2V2 MADCAM1 PPARGC1B VGF TRAF3 PSMC3 VDR RPL30 PSMB3 B2M USP5 PPP3CA TRNT1 UBE2D2 DYNLL1 RDH16 POLR1D COL4A1 REL CDK7 GPS2 KIF20B RELA LHB IRF3 ATP5MC3 TRAT1 ANAPC16 VAMP2 ATF2 MAN1A1 H4C11 FGB SLC3A1 XRCC3 H4C8 RPL22 UBC CYC1 MAPKAPK2 NELFCD HS3ST5 CHMP3 PSME3 FGF17 PPP2R1B PSMD8 TCEA1 CLASP1 POLR2H DLG1 ANXA1 BBC3 POLE2 ACVR1B NDUFA7 DHCR24 ELAVL2 RPS26 PDPK1 PAK2 H3C13 GPR161 TSEN15 H2BC21 ITGB4 BUB3 EVPL UCHL1 PTPN1 HSPA13 RGS2 ACACA GNG10 PTEN SLC5A5 HOXB2 SHANK1 TMED10 SPRED2 NELFE DSPP RNF111 ESR1 TBC1D14 RAB6A H2BC12 NDUFB11 RAE1 ELOVL1 NUP54 MUC1 COL27A1 RFT1 CDKN1A ANAPC10 H2AC6 SQSTM1 RPS27A DUSP7 CRK KCNF1 FCGR1A TNIP3 H4C13 PPP2R5B SCN7A EDN2 PI4K2A PLCB1 HAUS1 CNR1 FGF7 POLR2D GAPVD1 CENPI H2AC14 H2BC3 TUBA4A CEMIP H2BC15 ITSN1 YWHAG SHC1 ORC3 SCRIB PDGFA HBEGF RAD51 RPS15 PSMA4 TUBB8 SIN3A CDC14A RRP7A H2BC14 H3C15 EPRS1 PLK1 PSMB11 CUL2 HDAC9 TUBAL3 NOTCH1 FAM131B CD247 CCL1 TPD52 VDAC1 PIPOX CYP4A11 RPL32 WRAP53 H2AZ2 HAUS6 MRPL55 DKK1 GNAI2 GNGT2 CPB1 MTA1 NUP42 PSMB7 SERPINB2 NUDT21 B9D2 SYTL4 SUPT16H MGLL CSNK2A1 CDA PODXL2 H2BC17 PSMD9 RANGAP1 PSENEN CSNK1A1 FTH1 PRIM1 PSMB8 ATP2B1 KMT2B COL2A1 GHRHR FXYD1 DHX38 FSCN1 SPTBN1 MAPK1 SOAT2 NCAPG PSMD12 MTHFS CEP72 LAMC1 TTYH2 PLA2G4A CDH5 TAF2 DST PRKACB IWS1 CETN2 NDUFV3 ASIC1 PSMD1 STAB2 KIF25 E2F3 GPC5 NAT2 AXIN1 PSMD5 ACTR1A POLR2A H4C1 H2AC8 TBC1D20 TUBA3E ADAMTSL3 GRIK5 ATG12 EBNA1BP2 PAG1 EXOSC6 TUBA3C CACNA1A H2AC19 DLL1 ALPI PSMD7 PSMA5 CEP152 ITPR2 PSMB2 MUC16 ROCK1 EIF4A2 ACTA2 TCF7L2 MAPK7 ARHGEF19 ADAM30 RPL28 ADAMTS14 RAD9B PLA2G4C PSMC2 PRDM9 CDK6 SUMO1 DCTN4 DMD PSMD13 CALU HLA-DQA1 KCNMA1 RAD9A TLR4 TET1 BRPF1 ATP6V0C BRAF H2BC12L PDIA6 PLCG1 CSF2RB RPA3 ASB2 CEP131 EREG YAP1 UBB USO1 MPI NUP205 PHAX FKBP5 ITGAD ALDOB WSB1 VAV2 PREX1 EPHA5 CRHBP H2BC13 CHD4 MMP1 POLR2L RASGRP2 SLC6A1 ANAPC11 LRRTM3 SLC12A2 NTRK3 SMC3 H3C6 PDZD11 H4C6 OR9K2 APP H2AZ1 CYP4F8 RPS11 MAPKAP1 POLR2F HSPA9 UBE2E1 PSMA6 JUND IL18R1
Column: medi-104-e44002-s001.xlsx-Supplementary_table_6-Gene_55

Genes (337): TUBA3D RPA2 ARL6 EPHX1 RPL28 PRKAA2 NUP133 CACNG6 AKR1C3 GDPD5 PIGX PSME3 H4C2 FPGS AGO3 GMNN UGT2B4 H2AJ ATN1 POLR2A SEC13 FCGR3A PSMD13 MAT1A ACTB H2BC12 RDH12 H2BC12L GTF2H4 CASC3 FZD7 CALU IFIT2 UBE2E1 FBLIM1 RUNX2 GPR68 H2BC3 SGPP2 FURIN RPS4X CHMP7 ATP6V1G2 ARHGAP40 H2BC1 HSD17B1 EIF2S1 EXOC3 PSENEN USP15 H2BC13 SH3GL3 DMP1 POLR2D H4C4 TRAPPC3 ICOS PLK4 CALM1 TNRC6B PSG8 PSMD2 PTTG1 CHST10 PSME2 RPS10 TXNDC5 TNKS GRIN2B RNF5 BMP1 CARD8 HAUS6 GCNT1 SCP2 C5 EZH2 PSME1 H3-3A POLR1D NRAS COMT H1-3 DGKH PSMD3 PPP1R12B FGF5 HDAC1 PSMB8 CACNG1 HRAS BCR HSP90AA1 RPS6KA1 JAK2 ELK1 CHST12 PSMD6 YY1 NUP37 GOLGB1 COL11A2 DCP1A UBB DDX47 OR10A3 NUP43 POLR2H PRKACB ABCA7 ITGB3BP KIF5A PSMC1 KITLG SAA1 MAN2A1 PTPN22 TOP3A VIP KDM4B PSMA5 SLC1A1 BTRC COX7C RALGDS H3C4 CENPT MRPS18C IL1B EHHADH THEM4 PSMB10 PSMC6 CNIH2 DYNLL2 DYNC1LI1 PRPF6 KRT24 TUBA4A LMNA NUP50 LUM ELOA2 GART VPS4B NOTUM HIPK2 PLCB3 MAPK1 NAPG IDI1 SLC6A2 DCUN1D4 NCSTN PSMB7 SHANK2 NPAS2 H2BC5 H4C13 LOC102723407 KIF11 CBX6 PSMD4 NUP62 UBIAD1 YWHAG HSP90AB1 POLE3 TRIP10 PSMD14 LEF1 COL4A5 RAD17 TP53 DDX5 ATP2B2 NUP107 KNL1 GNB4 NOD2 TRPM2 NDUFB9 SKI MED11 FBXL19 RAB39A TUBA1A H3-3B CYP4F3 GTF2F2 MAPKAPK5 CLDN7 SLC38A4 ITGB7 KCNJ3 PLEKHA4 RIN2 XRCC6 JUN NSMCE2 CTSV H2BC15 STX1A TUBB4A INTS8 RGS4 COL5A2 RBPJ DPM3 NUP58 KAT5 FES CEP152 ATP5PF F2RL3 RPL8 TRPV4 CDK8 CDK1 PSMD1 SLC44A2 TUBB2A PPP3CA H3C13 RAB8B MIF PSME4 NUP205 CCNH GNG13 BRCA2 COA4 H2AC20 AEBP2 MMP11 NUP85 H2BC17 LCP2 CEP78 F11R PSMA7 PDGFB SGO1 PFKFB1 THOC3 SLC35A1 H2AC18 C4B EIF4A3 CENPE TOLLIP IFNA1 CD36 TERT B3GNT7 WDR1 PSMB6 NUP54 TMEM115 PAK3 SUDS3 RPL32 FCER2 TIRAP ALKBH8 GABRQ COL13A1 IGF2BP2 TAF12 RAB4B PRKAR2A CEP164 RPS27A NCOR2 PPP2CB IL18RAP H3C14 GNG3 CBFB RASA3 H2BC9 KAT2B RSPO4 VAV1 H2AZ2 MUC6 RAD21 CDK4 SLC24A1 RPL13A SRPRB RPS25 MCM7 ARHGEF35 PATJ IRF1 GNG4 PLOD2 G6PD SLC30A2 SRC H3C11 RASA1 PCNT HAO2 CDC40 PSMA2 PPP2R1B WDR75 PSMB9 LAMB3 COL14A1 GSTK1 H4C12 RANGAP1 PSMA8 H4C5 H4C16 DEFB4B RPL19 RFC4 DYNC1I2 TRIM68 USP10 RIPK1 IL2RB KIF4B UBC PDPK1 UTP25 CD3G CAMK4 ISLR COX18 AADAC RFC5 RUNX1
Column: medi-104-e44002-s001.xlsx-Supplementary_table_6-Gene_56

Genes (330): CEACAM8 HEMK2 AAAS TICAM1 RPL19 FGF3 SURF1 RNF43 RBL1 ARHGEF3 ANAPC5 BAG4 NDUFAF2 RB1 CLNS1A CREB1 ARHGEF33 PSMB6 EHMT1 AGRN CLIP1 HCN1 TUBA1C PIK3R1 ST3GAL2 RPS25 PSMF1 PAK3 CADM3 F11R COL5A2 CAPZA1 HDAC2 PPY TUBB2B SPRR1B CYB5R4 CACNB3 FGFR1 DDB2 PRKCG IGFBP1 LRRTM1 LPIN3 TAF1L ORC5 H4C5 ERBB2 PSMC2 MUC1 RPP21 SLC24A4 SCNN1A PIK3R3 GHRL CYP4A11 ELANE CDC34 ACADM RLBP1 CDT1 ATP1A4 H2BC21 NKIRAS1 TRAF6 ABHD14B EP300 WDR46 DDX5 ARHGEF2 CD101 PSMB8 SNAPC3 EXO1 PKLR NPHP3 SLC5A5 SKIL NUP153 TUBA4A ATP6V0D1 RPS3A PRKAG2 DLG1 CCND3 PNO1 SLC2A9 LRAT B3GNT6 OS9 LRP8 FGF2 SUPT4H1 SYCP3 PSMD10 SLC2A4 PSMA7 PSMA5 MX1 SIRT1 AVPR2 CENPO PSMD2 H3C14 H3C8 FRS2 CENPM KLC1 GTSE1 PPP6R1 PRKCA SFTPD NPHP1 EBF1 NUP98 HDAC3 CLTC MCM3 OR1E2 UBC H2AC18 ARPC5 SBF2 GFM2 H4C8 IRF2 MCHR1 RING1 BUB1B DENND2B GABPA PTP4A2 PSMD12 PSMB5 ACTN4 TNIP2 PRKAG3 ZFHX3 FIP1L1 SHANK3 COL4A5 H3C11 MTMR14 PDPK1 ADPGK PRKAA2 HS6ST1 RORA H4C15 PPP2R1B MED10 UBE2D3 NOP58 PHC1 DOLPP1 TRIP10 SEM1 RAB1B PIK3R2 SYNJ1 GEN1 SOS1 H2AJ GNAI2 PSMA2 H2BC3 ENPP2 UQCR11 KIFC1 KCNK16 CEP135 MELTF FZD1 SEC13 ITGB2 KIF20A OR10A4 NELFB RPL26 RPL11 LIMK2 KIF21A SIGLEC10 GSTA2 H2AX GLB1L PSMB10 IFT57 GABPB1 ATP6V1H EDAR KDM4C H2BC15 HERC2 PSMC3 MMAA SEC31A RLN2 COPS3 RHNO1 CCP110 ITPR1 UBA52 MEF2A PRKG1 AWAT1 MAPK3 TAF11 GRIA4 SPOPL MAPK7 HDAC6 LY96 PSMB3 LOC102723407 H3C6 CCNA2 TNRC6B ETF1 MRPL27 CDK2 CADM1 PDCD1LG2 TIRAP AKT1 TBCD SNX3 CEP78 CLTB H2AB1 PSMB11 USP7 CRH CEP57 LAMTOR4 PTK2 PPP2R5B CMPK1 MAN2B1 NUP54 SPINT2 PLIN2 ATOX1 LYN PSMA3 IFNA6 AGGF1 POLR2L COL6A6 NUP58 UVSSA RANGRF ARF3 H2AZ1 PLPP1 CMC4 ECI2 SUN1 PRKCSH ARID4B RPS27A CYP4V2 PSMD1 ARHGEF10L CAPZB ACAN SHC1 GTF2A1 H1-1 UBE2C P4HB H2AC8 PSMB4 HSD11B1 H2AC20 PARP1 SOX9 CENPN PDGFB PLXNA2 AGO4 SLC13A3 IL1B H4C16 PSEN2 APEX1 PSMD7 SLC15A4 CAPN11 H2BC12L DAAM1 NELFA ADAMTS3 TDG BEST4 AREG HCK SPRED3 MAML2 COL4A6 ANK2 PCSK9 TUBB4A XRCC5 RPS29 AGTRAP TCF7L1 RBX1 PSMD13 OTOF PSMD4 PRLHR NEURL1B PRKACA NRAS ADAMTS6 CLP1 H2AZ2 POLR2K H2BC9 IL6 EPHA1 NUP43 KERA POLD2 PSMD8 DDIT3 SLC35C1 UBB CRNKL1
Column: medi-104-e44002-s001.xlsx-Supplementary_table_6-Gene_57

Genes (327): RANGAP1 PSMD13 H2BC18 DDR1 TRAT1 PPP2R1A RNF152 HAO1 ACSL4 E2F3 PTPN23 GNG13 EPS15L1 MAPK8 MAP3K7 APH1A KLHL22 TGFBR2 MED30 SLC25A16 SMC3 CLDN10 SLC7A1 NEDD4 PAK1 CDK2 PSMC2 TAF9B SPP2 ADM PSMC3 HK2 MPV17 HIPK1 RPTOR CAMK4 PAFAH2 BMI1 EIF4E PPP1CA SPRR1A CPT1A DNMT3L H2AC18 POLR2G MATN1 SPRED1 DDO PPP2R5E PSMD5 SMURF1 ERCC5 PSMB11 PSMB9 PIK3CA HLA-DRB5 RIPK2 CEBPA ANAPC16 H4C13 SLC1A2 MAP2K1 BTRC GNG11 PWP2 SLC1A1 SEC24C PPP2CB RPL37 PARP6 RAB4A WNT3 NDUFC2 PSMA2 APOOL CDK1 APOE NUP37 CLTC GABRQ ARFGAP2 TUBA4B CSTF3 LOC102723407 RAP1GAP GLYATL2 GATA3 HEXB IL37 POM121C AMPH LY96 TAF12 PSMB7 RPL34 RPS18 COX18 H2BC12 CCNB1 PTAFR IL10 SMAD2 GTF2F2 NAPA MAPK1 H4C15 ATR DUSP6 NOD2 NDUFS4 SUZ12 SMO HEATR1 CLVS1 TAB3 PRKAR1A NUP107 PLCB3 NUDT14 NRGN RPL29 COPB1 PEMT BRCA2 GRIN3B CES3 MYH3 SKP1 TIPE2 CYP39A1 ATP6V1E2 PSMD3 H2BC15 NEDD4L CCNE2 TOMM7 RAB11B RPS6KA1 H3C1 VAV1 KCNK1 ITGA5 ACTR5 EGF SGO1 PSMC1 SLC5A11 COL4A6 SLC9A7 PARP2 SHC1 B4GALT2 CETN2 MUC21 LFNG H3C7 CHMP4B AK4 MVD PIK3CG ENSA CXCL12 CFB CASQ1 PPM1L PLXNB1 COPS2 PIGA CSTF2 NUP155 ATP6V0E1 KLRF1 PSME4 H2BC13 CEACAM1 USP4 HSPG2 TAF6L RPS8 CYP26C1 PFDN2 SUPT5H SKP2 CLDN1 UBA52 PSMF1 ADAMTS17 CPAP STX4 RIPK3 H2AC8 POMC IRS1 GNB4 TMED7 RPS27A ADCYAP1 DCTN2 RPIA PSMD12 MMP7 TUBA3D PSMB4 LHX4 PRKAG1 PDLIM5 PSMD2 TRAK1 TCEA1 PSMB6 CLEC2D H3C15 ARPC2 TNRC6A INO80C H2BC21 CHMP4C RNF135 GNG2 NUP58 SLC12A6 H2AB1 HLA-C TUBA4A IFNA8 CHUK DEFB114 TREM1 TP53 GALR3 PSMA8 GNG4 PRKCQ FRK DYNC1I2 KCNK6 H4C4 H2BC12L MCF2L NUP85 HYOU1 PSMD8 KIF2B RMI1 EFTUD2 H3C13 ACTG1 H4C6 PIP5K1C COL11A2 DUSP4 SMARCD2 KCNV1 COL25A1 HDAC3 BMAL1 GYS1 ITGB3 OR10A2 NRAS LAMTOR1 PRKACB PSMD4 H2AC7 H2BC11 COL26A1 LTC4S DDX4 TUBB4A PSMC6 SEC13 CDK9 POLR2K KLHL2 MRPL16 PSMA5 PSMD1 GLCE CENPE FAAH H4C14 CUL1 PIK3C3 PSMB2 HDAC2 GTF2H4 CTSG BOC TUBB1 GALNT14 CACNA1H CASP3 XIAP HABP4 PLK1 GIP GPR31 FOS RAB8A BNIP1 ARHGEF38 HTT PSMD14 RPL22 H2BC9 UBB TERF2IP UBC NUP35 CEP70 ADAMTSL5 TACR2 AP2M1 TAF3 OSBPL9 RAD9A NF1 BCL10 NUP62 BRD1 GTF2A1 NDUFA5 PSMA6 ABCB10 SDCBP NDC80 RAB33A
Column: medi-104-e44002-s001.xlsx-Supplementary_table_6-Gene_58

Genes (313): RBM4 TSC1 ADAM21 CASC3 MAPKAPK2 MAML1 CLIP1 GCK H4C9 PIK3R1 EPHB1 H2AC7 PLIN1 PSMD6 PLK1 TRIM8 GMNN FGFR4 UBA52 FGD2 MMP9 RANBP2 ACTG1 PTCH2 SLC5A6 DDB1 PSMD1 PSMB5 ADRA1A UTP14C PIK3C3 PSMA8 TREX1 TCEA1 APOF PSME1 DOCK4 UBE2C MED6 MYL2 XPC H4C4 PRKCI AKT1 LBP ITGB1 GSK3B WNT3 PDGFB PPARGC1B NUBPL GNGT1 CTSS PSMF1 PRKCD DHX15 HAUS1 H2BC1 LRP1 STXBP2 ITGB3 PMM2 GPX1 SGMS2 CCAR2 CDKN1A AHCY PSMD12 PTH KIF2B H2BC12L CKAP5 CEBPG RIT1 PSMB8 PSMB3 SMAD3 MYC H3C11 RORA GNG11 UBC MCM6 NELFE PIGO RDX LY96 NEDD4 H3C6 SLC35D1 OR7G3 MMP20 AP3S1 COL6A3 RPL22L1 BMP2 PSMC2 SMC6 EXOSC7 UQCRQ SFTPA1 CYP2B6 POLI ARRB2 KIF2C H2AC6 FBXW7 S100B TRPC7 RPS27A PSMB7 RMI2 CSK CEP41 ANK3 PTGIR GMPS RPL10 H2AC19 ECSIT EBNA1BP2 CXCR4 THBS2 ST6GALNAC3 PUM2 NDST4 ELOVL4 PRMT5 NUP43 GTF2H5 RAB3GAP1 PLEKHA8 APBA1 CAMK2D ZNF830 SFN H2BC26 HLA-E PAOX KMT2C PSMD4 HAUS6 PSME2 MTOR PSMA1 ACTR10 LUZP4 NLGN4Y APP UBB KRT8 RPS28 UBA7 ACE MYL9 FBXO7 PSMB11 H4C14 UBE2N H3C15 WDR48 AHCYL1 NRG4 BCL2 PSMC6 PSMD11 SLC5A2 PSMD13 CSTF2T PPP2CA SEM1 AATF ADRA2A PGM1 CHEK2 RAB42 VPS72 ESR2 PSMB4 H2AX JAK2 CABIN1 DENND4C SLX1B PLAAT4 CCND1 PTPN13 H2BC15 PRMT6 CTU1 HK3 RNMT COL27A1 UNC5B CCT6A GPI GPAM HCN2 TUBA1A EXOC7 MAN1C1 NR2E1 TUBB3 WNT8B RINT1 ZBED1 PSMB9 TBL1XR1 EIF4A1 NKIRAS2 PORCN YWHAB RUNX1 NR3C1 NANP DNAJC19 KIF17 H4C6 CYP2U1 VCAM1 PPP2R1A H2AC4 KAT2A TAF10 VPREB3 PPP2R5D SLC15A3 NUP188 H2BC13 HEXB CCNA2 COX6C KCNC2 TOPBP1 GRIA1 BMP15 MCFD2 COL3A1 MAPK9 RHOJ CLDN5 ADCYAP1R1 BCL10 MUC12 NUDT19 TGFB1 CDK13 MCM7 SEC24B SLX1A RPL21 ACTL6A HIP1 RCVRN CREB1 STRN IFT57 CDH24 MTF2 SMAD4 CALM1 H3-4 FGF16 PRKCA COL5A2 ACTN1 ACKR4 G6PC3 SPTB CAMKMT MRPL58 SLC24A4 CD27 H2BC17 CARD11 CAP1 PSMA5 COL11A2 SCN2A CARS1 PSMD3 DEFB125 ARHGEF40 GTF2F1 SEMA4D KDELR1 PRKCB PSMA3 USP33 ATP6V1A H2AJ FCF1 TRAPPC2L MZT2B PCF11 H2AC20 KAT5 SYNJ2 ITPR2 SRC B4GALT5 FASLG HNRNPH1 PECR SLC35B2 CDCA8 SLC9A3 TUBB4A CDC42EP2 DYRK2 H3C1 PRKN PSMA2
Column: medi-104-e44002-s001.xlsx-Supplementary_table_6-Gene_59

Genes (312): NCAPG2 ITPR1 TGFBR2 RCL1 PSMD6 ATG10 PIK3CD HRC H4C3 B4GALT6 RASA1 NUDT5 STAT3 COL15A1 HCRTR1 NUP35 RPA1 FOXG1 H4C13 ATF1 PSMB10 BABAM1 PLAAT2 PFN2 PQBP1 UNC80 PIK3R1 RPL5 TUBB8 PDHX BPNT1 SFN UBA52 PSMB8 GTF2F2 KAT2B PSMD3 H2AX PLCG1 RNF168 FGF7 PIK3CB IQGAP1 H2BC15 TBK1 RPS27A PSMC2 ID1 PSEN1 MCM8 XPA SLC12A6 PFKL MLST8 ITGA2 GNGT2 BACE1 PIM1 CYP4V2 RPL9 H3C6 GNAI1 RPL32 CCL1 OR7G2 PEX26 PAPSS1 NSUN4 STAM2 FOXO1 SMURF2 FGF20 SMARCD1 B3GLCT PSMD12 WDR35 MAML2 RAB1A PLA2G10 CCT4 DYNC1LI2 TRAPPC9 TLE4 SCN7A DCTN4 ARF1 EGR1 XPO1 SDC4 H2BC1 HSP90AB1 SLC1A1 IGLL1 DEDD2 NFKB1 MAPRE1 ADAMTS18 SLC30A7 PSMD8 ANGPTL4 TRAPPC5 PSMB4 CEP78 HMGCS2 PHB1 RPL23 PSMA7 PDE9A GAK GNB2 H4C9 RNF111 MAPK1 SEMA4A PDE1C GTF2A2 DLL1 H3C7 SMAD6 ATP5F1A ITLN1 H2BC12L PSMB6 WNT3A NCF1 HMGN1 YWHAZ PSMD10 F7 PSMA6 RING1 PSMD1 AOX1 CDT1 MAPKAPK2 ACOT2 H2AC4 SYK ADCY8 CLDN6 POM121 PPP2R1A MTR YWHAG H2BC26 PPP1CB H2BC21 TNFRSF21 RPS6KA1 GLB1 SYCE1 RAD51B EXO1 LSM10 NUP205 CXXC1 RALB PSMC1 PSMC3 ASZ1 ARSK VDAC1 RPS13 PSMD13 PARD6A CD247 UBE2E1 SLC6A3 CD36 TIAM2 TFDP2 NCF4 PDPK1 PTPN2 MMP13 PSMD11 LPL TAL1 KIF1C ATXN7 NDUFA10 RABGGTA PPP3R1 ATF2 H2AC19 CITED2 TNFRSF11A COX6C COL6A3 TNRC6B NEDD8 BMP7 MAP2K7 GPR68 POLR2G PSMB11 DERL1 ACAT2 IRAG1 RFC4 RPL7 MTMR14 POLR1D RGS11 TUBA8 JAK1 H2BC9 PSMB9 SYNGAP1 GIT1 MLH1 H2AC14 CCNB2 GFPT1 HLA-G PSMD14 SCG3 SH3GL1 FGF10 ATP2B3 PSMD2 H4C15 PAFAH1B3 HNRNPF SPTBN5 H3C14 SPTAN1 TPRKB UBB TNFAIP3 HSPA8 ACSS1 PSMA3 COPE SLC34A2 SLITRK5 PRIM2 NMU CLDN19 COL5A2 RHOT1 FCGR1A KLHL5 ADAMTS4 FGF19 KRT78 SLC67A1 KCNS3 SEM1 SLC25A12 ADCY4 RASGRP4 PRDM1 PAK3 DUSP7 FEN1 CHM SUMO1 ECSIT RBBP8 H4C12 TIAM1 SSNA1 ATP5MC1 CHD9 MYO18A CRTC1 SRC LEO1 SMARCD2 PSMA2 CLCN2 TNIP2 FOLR2 CAPZA1 DAPP1 DIAPH1 PYY HAS1 PSMA5 SNAPC4 KIF2B TUBA3E SKP1 FOS PIP5K1B TAF1A PSMA8 ANAPC11 SKP2 PSMB3 COL13A1 CCT5 CYP2F1 PFN1 XAB2 TIAL1 PSMB2 PIN1 PSMD4 ELOA2 BEX3 CEP72 TAF1L GFM1 PSMA1 DDX52 MUC5AC RPS4Y2 TAB3 PPP2R5C H2BC17
Column: medi-104-e44002-s001.xlsx-Supplementary_table_6-Gene_60

Paper: PMC12384828 (part 9 of 21)
